Source: Rummagene, which extracts columns of genes from supplementary tables. Genes are given as human symbols even where the study used another organism, and not in the table's order.

Genes (45): ABCC8, ACADS, APC, ASPA, BCKDHB, BLM, BRCA1, BRCA2, CCM2, CFTR, CLRN1, CYP21A2, DCXR, DHDDS, DLD, ELP1, F11, FANCC, FCN2, FKTN, G6PC1, GBA1, GJB2, GJB6, HERC2, HEXA, HOGA1, HPS3, LCA5, LDLR, LOXHD1, LRRK2, MCM6, MCOLN1, MEFV, MPL, MSH2, MSH6, MTTP, NDUFAF5, NLRP14, PHGDH, SMPD1, TMEM216, TOR1A
Column: NIHMS1852590-supplement-MMC2.xlsx-6-Unnamed_1
Caption: individuals demonstrated that all lived between about 1270 and 1400 CE (STAR Methods and **Data S2**)

Paper: PMC9793425
